Gene lists read by software from the paper's tables and supplementary files (Rummagene). Names were converted to human gene symbols, whatever the organism studied; row order is not kept.

Genes (626): ABI2, ABRACL, ACAA2, AHCY, AKAP12, ALDH2, ALDOA, ALPL, ANP32B, ANP32E, AP2M1, AP2S1, APEX1, APOC1, APOE, APRT, ARL2, ARL3, ARL6IP4, ARL6IP5, ARLN, ARPC3, ASS1, ATP1B3, ATP5F1A, ATP5F1B, ATP5F1C, ATP5IF1, ATP5MC2, ATP5MC3, ATP5ME, ATP5MG, ATP5MJ, ATP5MK, ATP5PD, ATP5PF, ATP5PO, ATP6V0E1, ATP6V1G1, ATRAID, ATXN10, B2M, BCCIP, BEX3, BNIP3, BRK1, BTF3, BUD31, C11orf58, C12orf57, C14orf119, C19orf53, C1QBP, CACYBP, CADM1, CALM1, CALU, CAMLG, CAMTA1, CAP1, CAPRIN1, CAPZB, CBR1, CBS, CBX3, CCDC34, CCNB1, CCND1, CCND2, CCNG1, CCNI, CCT4, CD24, CD63, CD9, CDC20, CFAP298, CFDP1, CFL1, CHCHD2, CHEK1, CHMP2A, CIAO2B, CKS2, CLSPN, CLTA, CNDP2, CNPY2, CNTNAP2, COA1, COA4, COL18A1, COL1A2, COMMD4, COMMD6, COTL1, COX4I1, COX5A, COX5B, COX6B1, COX6C, COX7A2, COX7A2L, COX7C, COX8A, COXFA4, CRABP1, CRABP2, CSRP2, CSTB, CUTA, CWC15, CYB5A, DAD1, DARS1, DBI, DBN1, DDX46, DDX5, DEK, DGUOK, DMKN, DNAJA1, DNAJC15, DNAJC2, DNAJC8, DNMT1, DPPA4, DPY30, DUSP6, DUT, DYNLL1, DYNLRB1, DYNLT1, EBP, EBPL, ECH1, EDF1, EEF1A1, EEF1B2, EEF1D, EEF2, EI24, EID1, EIF3F, EIF3G, EIF3K, EIF3L, EIF4A2, EIF5A, EIF5B, EIF6, ELAVL1, ELOB, ELOC, EMC4, ENO1, ENY2, ERH, ERICH2, ERP29, ERP44, ESD, ETFB, EWSR1, EXOSC8, F11R, FAM162A, FAM184A, FAU, FBL, FBLN1, FBLN2, FDFT1, FKBP1B, FKBP3, FKBP4, FSCN1, FTH1, FTL, FUS, FXYD6, G3BP1, GABARAP, GADD45GIP1, GAL, GDI2, GGCT, GJA1, GLRX5, GMNN, GNAS, GNG5, GPX1, GPX4, GRN, GRSF1, GSTO1, GSTP1, GTF2A2, GTF3C6, GUK1, H2AZ1, H2AZ2, H4C3, HAUS1, HDDC2, HEBP2, HIGD2A, HIKESHI, HINT1, HMGA1, HMGA2, HMGB1, HMGB2, HMGB3, HMGCS1, HMGN3, HNRNPA1, HNRNPC, HNRNPD, HNRNPF, HSBP1, HSD17B10, HSP90AA1, HSPA8, HSPE1, ID1, ID2, ID3, IFITM1, IFITM3, IGFBP6, IMPDH2, ITM2C, JTB, KARS1, KNOP1, KPNB1, L1TD1, LAMP1, LAMTOR1, LAMTOR5, LAPTM4B, LARP7, LDHA, LIN28A, LITAF, LMAN1, LSM3, LSM4, LSM5, LSM7, LTA4H, MACROH2A1, MAD2L2, MAGED1, MAGED2, MARCKS, MCM3, MCM7, MDH1, MDH2, MDK, MEA1, MESD, MGST1, MGST3, MIF, MIS18A, MPG, MRFAP1, MRPL11, MRPL13, MRPL14, MRPL15, MRPL21, MRPL23, MRPL28, MRPL47, MRPL51, MRPL57, MRPS15, MRPS21, MRPS26, MRPS34, MRPS6, MTCH1, MTFP1, MYL12A, MYL12B, MYL6, MYL6B, NACA, NAXE, NDUFA11, NDUFA12, NDUFA13, NDUFA8, NDUFAB1, NDUFB10, NDUFB6, NDUFB8, NDUFB9, NDUFC2, NDUFS3, NDUFS4, NDUFS5, NDUFS8, NDUFV2, NEDD8, NES, NHP2, NME1, NME4, NOL7, NOP10, NOP56, NPC2, NPM1, NQO1, NQO2, NTS, NUCB2, NUCKS1, NUCLEOLIN, NUDT5, NUTF2, OAZ1, OAZ2, OCIAD1, OCIAD2, ODC1, OST4, OSTC, PA2G4, PAFAH1B3, PAPSS1, PARK7, PARP1, PCBD1, PCBP1, PCLAF, PCMT1, PDIA4, PEBP1, PFDN4, PFDN5, PFN1, PFN2, PGD, PGK1, PGLS, PGM1, PGRMC1, PHGDH, PHPT1, PKM, PMAIP1, PMPCB, POLR1D, POLR1F, POLR2F, POLR2G, POMP, PPDPF, PPIA, PPIB, PPIG, PPIH, PPIL1, PPP1CC, PRDX1, PRDX4, PRDX5, PRELID1, PSAT1, PSIP1, PSMA2, PSMA3, PSMA4, PSMA5, PSMA6, PSMA7, PSMB1, PSMB2, PSMB3, PSMB4, PSMB5, PSMB6, PSMB7, PSMD2, PSMD4, PSMD7, PTGES3, PTMA, PTPMT1, PTTG1, QPRT, RAB13, RABAC1, RAC1, RACK1, RALBP1, RAN, RANBP1, RBM8A, RBP1, RBPMS, RBX1, REX1BD, RNASEH2A, RNF7, ROMO1, RPA3, RPAIN, RPL10, RPL10A, RPL11, RPL12, RPL13, RPL13A, RPL14, RPL18, RPL19, RPL23, RPL23A, RPL24, RPL26, RPL27, RPL27A, RPL28, RPL3, RPL30, RPL31, RPL32, RPL34, RPL35, RPL35A, RPL36, RPL36AL, RPL37, RPL37A, RPL38, RPL41, RPL5, RPL6, RPL7A, RPL8, RPLP0, RPLP1, RPLP2, RPN1, RPN2, RPS11, RPS12, RPS13, RPS14, RPS15, RPS15A, RPS16, RPS19, RPS19BP1, RPS2, RPS20, RPS21, RPS23, RPS24, RPS25, RPS27A, RPS29, RPS3, RPS3A, RPS4X, RPS4Y1, RPS5, RPS6, RPS7, RPS8, RPS9, RPSA, RRM1, RRM2, RSF1, RTCB, RTF1, RTRAF, S100A10, SAE1, SAP18, SARAF, SARNP, SART3, SAT1, SCAND1, SDCBP, SDHB, SEC11A, SEC61B, SELENOH, SELENOW, SEMA6A, SEPTIN7, SERF2, SERPINE2, SERPINH1, SET, SF3B5, SF3B6, SFPQ, SFRP2, SH3BGRL3, SIVA1, SKP1, SLC2A3, SLC3A2, SLIRP, SMARCA1, SMARCA5, SNF8, SNRPA1, SNRPB, SNRPB2, SNRPC, SNRPD1, SNRPD2, SNRPD3, SNRPE, SNRPF, SNW1, SNX6, SOD1, SOX17, SOX2, SPARC, SPATS2L, SPCS1, SPINT2, SRP14, SRP9, SRRM1, SRSF1, SRSF2, SRSF5, SRSF9, SSB, SSBP1, SSR4, STMN1, STRAP, SUB1, SUGT1, SUMO2, TAGLN, TAX1BP1, TBCB, TCEAL4, TCP1, THOC2, THYN1, TIMM13, TIMP1, TKT, TMED2, TMEM123, TMEM141, TMEM147, TMEM14C, TMEM258, TMEM50A, TMSB10, TMSB15A, TMSB4X, TNNT1, TOMM22, TOMM5, TOMM6, TOMM7, TPI1, TPM1, TPM2, TPM3, TPT1, TRAP1, TRMT112, TSC22D1, TUBB2A, TUBB2B, TUBB3, TXN, TXNDC17, TXNL4A, TYMS, U2AF1, UBA52, UBB, UBC, UBE2C, UBE2D2, UBE2D3, UBE2K, UBE2R2, UBE2T, UBL5, UBXN1, UGP2, UNG, UQCR10, UQCR11, UQCRB, UQCRFS1, UQCRH, UQCRQ, VAT1, VCP, VDAC1, VIM, VKORC1, WDR83OS, WLS, YBX1, YWHAQ, YWHAZ, ZC3H13, ZCCHC17, ZCRB1
Column: NIHMS1640257-supplement-1640257_SuppData1.xlsx-markers_S2_D1-Unnamed_5
Caption: cells from every time point into populations (Fig. 1a, c, data QC summary in **Supplementary Data 1**)

Genes (799): ABCE1, ABI2, ACAT2, ACIN1, ACLY, ACSL3, ACTB, ACTC1, ACTL6A, ACTN1, ACTR2, ACTR3, ADAM10, ADAMTS9, ADD3, ADGRL4, ADIPOR1, ADSL, AGL, AIF1L, AIMP2, AKAP12, AKAP13, AKAP9, AKR1B1, ALCAM, ALDH9A1, ALDOA, AMOTL1, ANP32B, ANP32E, ANTXR2, ANXA1, ANXA5, ANXA6, AP2M1, APELA, APLN, APLNR, APOE, APP, ARF4, ARG2, ARHGAP29, ARHGAP5, ARL6IP1, ARL6IP5, ARMCX2, ARMCX3, ARPC1A, ARPC1B, ARPC2, ARPC5, ASPM, ASS1, ATIC, ATP1B3, ATP2B4, ATP6AP2, ATP6V0B, ATP6V1D, AZIN1, B2M, BAZ1A, BAZ2B, BCAS2, BCAT1, BCKDK, BCL2L12, BCLAF1, BFAR, BIN1, BLMH, BMP4, BRD3, BRIX1, BTG3, BZW1, C1GALT1, C1QBP, CA2, CACYBP, CALD1, CALM1, CALM2, CALR, CALU, CAMLG, CANX, CAP1, CAPN2, CAPRIN1, CAPZA1, CAPZA2, CAVIN1, CCDC47, CCDC88A, CCDC90B, CCN1, CCNA2, CCNB1, CCNB1IP1, CCNB2, CCND1, CCND2, CCNI, CCT3, CCT4, CCT5, CCT8, CD276, CDC123, CDC20, CDC37, CDC50A, CDC5L, CDC6, CDH11, CDH2, CDK1, CENPE, CENPU, CEP170, CFL1, CGNL1, CHAF1A, CHCHD2, CHEK1, CITED2, CLDN10, CLDN6, CLDND1, CLIC4, CLNS1A, CLSPN, CLU, CMTM3, CMTM6, CNIH1, CNN3, CNOT2, CNPY2, COL11A1, COL18A1, COL1A1, COL1A2, COL3A1, COLEC12, COPA, COPB1, COPB2, COPS3, COPS4, COPS8, CORO1C, COTL1, COX4I1, COX6C, CPSF3, CRABP2, CREG1, CREM, CRTAP, CSE1L, CSNK1A1, CSNK1D, CTNNA1, CTNNB1, CTSB, CTSL, CTSV, CXADR, CXCL12, CYB5B, CYB5R3, CYCS, CYP51A1, DAP, DARS1, DBI, DCAF13, DCBLD1, DCTN2, DCTPP1, DDX1, DDX17, DDX39A, DDX5, DEGS1, DEK, DERL2, DHX15, DHX9, DLD, DLX5, DNAJA1, DNAJA2, DNAJB11, DNAJC1, DNAJC3, DNMT1, DNMT3B, DOK4, DPPA4, DSP, DST, DUSP6, DUT, DYNC1LI1, EBNA1BP2, ECE1, ECI2, EDF1, EFNB1, EGFL7, EIF1, EIF2S1, EIF2S2, EIF3E, EIF4A3, EIF4G2, EIF5A, ELAVL1, ELOA, ELOVL5, ELOVL6, EML4, ENAH, ENO1, EPCAM, ERG28, ERP29, ESAM, ESD, EXOC5, EXOSC10, EXOSC8, EZH2, EZR, F11R, F2R, FADS1, FAM111B, FAM184A, FBLN1, FBXO7, FDFT1, FDPS, FEN1, FKBP1A, FKBP4, FLRT3, FLT1, FN1, FSCN1, FSTL1, FUCA2, G3BP1, G3BP2, GADD45A, GALNT1, GAPDH, GART, GATA3, GCC2, GFPT1, GINS2, GJA1, GLO1, GLRX3, GMNN, GMPS, GNAI1, GNAS, GNB2, GNB4, GNG11, GNG5, GNL2, GOLIM4, GOLPH3, GORASP2, GPC3, GPN1, GUK1, H2AX, H2AZ1, H4C3, HACD3, HADH, HAND1, HAPLN1, HARS1, HAS2, HAT1, HAUS1, HECTD1, HK1, HMGA1, HMGA2, HMGB1, HMGB2, HMGB3, HMGCR, HMGCS1, HNRNPC, HNRNPF, HNRNPK, HPF1, HSD17B12, HSD17B4, HSP90AA1, HSPA4, HSPA5, HSPA8, HSPA9, HSPD1, HSPH1, HYAL2, IDI1, IER2, IFI16, IFITM3, IGFBP6, IKBIP, IMMT, IMPDH2, IPO7, ITGAV, ITGB1, ITM2B, ITM2C, IVNS1ABP, JAK1, JAM3, JUN, KARS1, KDELR2, KDM1A, KDR, KIF20B, KIF2A, KLC1, KLF6, KPNA3, KPNB1, KRT18, KRT19, L1TD1, LAMB1, LAMTOR1, LAPTM4B, LBR, LDHA, LDHB, LIN28A, LITAF, LMNA, LMNB1, LOXL2, LRPAP1, LSM3, LUC7L3, LYAR, LYPLA1, MACROH2A1, MAD2L1, MAD2L2, MAGED2, MANF, MAP1B, MAP1LC3B, MAPK1IP1L, MAPRE1, MARCHF7, MAT2A, MBOAT7, MCAM, MCL1, MCM2, MCM3, MCM4, MCM5, MCM6, MCM7, MEF2C, MGST1, MIS18A, MKI67, MLLT11, MPST, MRFAP1, MRPL16, MRPL3, MRPL42, MRPL44, MRPS6, MSH2, MSH6, MSMO1, MSN, MTCH1, MTF2, MTHFD2, MTPN, MTREX, MYL12A, MYL12B, MYL6, MYL9, MYO1B, NAE1, NAP1L3, NASP, NAV2, NCAPG, NCOR1, NDUFA13, NECAP2, NEFM, NES, NHERF1, NIP7, NIPA2, NIPBL, NME4, NOL11, NOLC1, NOP10, NOP56, NOP58, NPY, NRAS, NREP, NRP2, NSFL1C, NSUN2, NTMT1, NTS, NUCB2, NUDT15, NUDT21, NUDT5, NUP107, NUP54, NUP62, NUP88, NUP93, NUSAP1, OAT, OAZ2, ODC1, OLFML3, ORC6, P3H1, PA2G4, PAICS, PAK1IP1, PALLD, PAPOLA, PARP1, PCBP1, PCCB, PCLAF, PCM1, PCMT1, PCNA, PDIA3, PDIA4, PDIA6, PDLIM1, PDPN, PEG10, PERP, PFDN5, PFKP, PFN2, PGAM1, PGK1, PGRMC1, PHACTR2, PHGDH, PHLDA1, PIMREG, PKM, PLIN2, PLIN3, PLK2, PLS3, PMP22, PMPCB, PNO1, PNP, POLD2, POLR2D, POMP, PPAT, PPFIBP1, PPIA, PPM1G, PPP1CB, PPP1CC, PPP2R1A, PPP2R2A, PPP2R5C, PPP4C, PRCC, PRDX4, PRDX6, PRIM1, PRKAR1A, PRMT5, PROCR, PRPF19, PRSS23, PRSS8, PRTG, PRXL2A, PSAT1, PSMA4, PSMA6, PSMB2, PSMC2, PSMC4, PSMC5, PSMD1, PSMD10, PSMD11, PSMD13, PSMD14, PSMD7, PTCD3, PTGES3, PTMA, PTPN11, PTPN13, PTTG1, PUF60, PUM3, RAB11A, RAB14, RAB18, RAB1A, RAB3B, RAB5A, RABAC1, RAD21, RAE1, RALA, RALB, RALY, RAN, RANBP1, RBBP7, RBM25, RBM39, RBM42, RBMS1, RBPMS, RBPMS2, RCN1, RDX, RECQL, REXO2, RFC2, RFC4, RGS5, RHEB, RHOA, RHOC, RIPPLY3, RNASEH2A, RNF10, RNF11, RNPS1, ROCK2, RPA1, RPA2, RPF2, RPL11, RPL18, RPL23A, RPL32, RPN1, RPN2, RPS13, RPS27A, RRM1, RRM2, RSF1, RSL1D1, RTN3, RTN4, S100A11, S100A16, SAE1, SAMSN1, SAR1A, SARAF, SBDS, SC5D, SCD, SCOC, SCRN1, SDAD1, SDCBP, SDHB, SEC13, SEC61B, SEC63, SEMA6A, SEPTIN10, SEPTIN11, SEPTIN7, SERF2, SERINC3, SERP1, SERPINB9, SERPINE2, SERPINH1, SF1, SF3B4, SFRP1, SFT2D1, SH3BGRL3, SHC1, SHISA5, SHMT2, SINHCAF, SLBP, SLC16A1, SLC20A1, SLC25A13, SLC25A39, SLC25A5, SLC2A3, SLC35B1, SLC36A4, SLC38A1, SLC39A1, SLC39A6, SLC3A2, SLC44A2, SLC7A3, SMARCA5, SMARCC1, SMARCE1, SMC4, SNRNP40, SNRPA, SNX2, SNX3, SOCS2, SOX2, SOX4, SOX7, SPAG9, SPARC, SPCS3, SPDL1, SPINT2, SPTBN1, SQLE, SRRT, SRSF1, SRSF2, SRSF3, SRSF5, SRSF7, SSR3, SSRP1, ST13, STARD3NL, STIP1, STK26, STOM, STRAP, STT3A, SUB1, SUCLG1, SUMO1, SUMO3, SWAP70, TACC3, TAGLN, TARDBP, TARS1, TCF4, TCOF1, TCP1, TERF1, TFAP2A, TFG, TFPI, TGFBI, TGS1, THY1, TIA1, TIMELESS, TIMM23, TIMP1, TK1, TKT, TMBIM6, TMED2, TMEM123, TMEM141, TMEM165, TMEM50A, TMEM54, TMEM98, TMPO, TMSB4X, TMX1, TNNT1, TNPO1, TOP2A, TP53I11, TPM4, TPP2, TPR, TPX2, TRA2B, TRAM1, TRIM24, TRIOBP, TRIP6, TSC22D1, TSLIG3A, TSN, TSPAN3, TSR1, TTC3, TTR, TUBA1A, TUBA1B, TUBA1C, TUBB2A, TUBB2B, TUBB4B, TUBB6, TUBG1, TUT4, TYMS, UBA2, UBE2A, UBE2D1, UBE2J1, UBE2N, UBE2V2, UCHL1, UFD1, UGP2, UNG, UQCRC1, UQCRC2, USP1, USP10, UTP11, UTP18, UTP4, UTRN, VAPA, VAPB, VBP1, VCAN, VCL, VCP, VDAC1, VIM, VPS4A, WBP11, WDHD1, WDR18, WDR43, WDR75, WLS, WSB1, WTAP, XRCC5, XRCC6, YBX1, YBX3, YES1, YME1L1, YTHDF2, YWHAB, YWHAG, YWHAH, YWHAQ, YWHAZ, ZC3H13, ZC3H14, ZFP36L1, ZMAT2, ZNF207, ZRANB2, ZWILCH, ZWINT
Column: NIHMS1640257-supplement-1640257_SuppData1.xlsx-markers_S2_D2-Unnamed_5
Caption: cells from every time point into populations (Fig. 1a, c, data QC summary in **Supplementary Data 1**)

Genes (646): ABRACL, ACAA1, ACAT2, ACSL3, ACTA2, ACTB, ACTC1, ACTL6A, ACTN1, ACTR2, ACTR3, ADD3, ADI1, AFP, AIF1L, AKAP12, AKAP9, AKIRIN1, ALCAM, ALDH2, ALDOA, ANK3, ANKRD1, ANKRD11, ANP32E, ANXA1, ANXA2, ANXA3, ANXA5, AP2M1, APELA, APLNR, APLP2, APOA2, APOB, APOC1, APOE, APP, ARF4, ARHGAP29, ARL4C, ARL6IP5, ARLN, ARMCX2, ARPC1A, ARPC1B, ARPC2, ARPC5, ASPH, ATIC, ATP1A1, ATP1B1, ATP1B3, ATP2B1, ATP5MC3, ATP5PF, ATP6AP2, ATP6V0E1, AZIN1, B2M, B4GALT4, BAMBI, BBX, BCAT1, BEX1, BIN1, BMP4, BNIP3, BNIP3L, BOC, BUB3, C1GALT1, CA4, CACYBP, CALD1, CALM2, CALR, CALU, CAP1, CAP2, CAPN2, CAVIN1, CCDC80, CCDC88A, CCN1, CCNB1, CCNB1IP1, CCNB2, CCND1, CCND2, CCNG1, CCT4, CCT5, CCT8, CD164, CD24, CD63, CDC50A, CDH1, CDH11, CDH2, CDH3, CDK1, CDK6, CDKN1C, CENPF, CENPV, CGNL1, CHD1, CHTOP, CITED2, CKB, CLDN4, CLDN6, CLIC4, CLU, CMTM6, CNBP, CNN3, CNPY2, CNTNAP2, COA4, COL11A1, COL18A1, COL1A1, COL1A2, COL2A1, COL3A1, COPB1, COPS6, COX4I1, CPVL, CRABP2, CREG1, CRTAP, CSE1L, CSNK1A1, CSRP2, CST3, CTNNA1, CTNNB1, CTSB, CTSL, CTSV, CXADR, CYB5A, CYB5B, CYCS, CYP51A1, CYRIB, DARS1, DBI, DCBLD2, DCTN2, DDX21, DDX39A, DEK, DHX15, DKK1, DLGAP4, DLK1, DNAJC1, DNAJC15, DOK4, DPYSL3, DSC2, DSG2, DSP, DST, DSTN, DUSP6, DUT, EBNA1BP2, EBP, ECHDC1, ECHS1, ECI2, EEF1B2, EEF1D, EEF2, EFNA1, EIF1, EIF2S1, EIF2S2, EIF3D, EIF3E, EIF3F, EIF3J, EIF3L, EIF4A2, EIF4A3, EIF4B, EIF4EBP1, EIF6, ELOVL6, EML4, EMP2, ENC1, ENO1, EPAS1, EPCAM, ERRFI1, ETFA, EZR, F11R, FBLN1, FDFT1, FDPS, FEN1, FERMT2, FGB, FGFBP3, FGFR1, FKBP1A, FKBP4, FLRT3, FN1, FSCN1, FSTL1, FTL, FUT8, FZD3, FZD7, G3BP1, GABRP, GADD45A, GATA3, GATD3, GGCT, GGH, GINS2, GJA1, GLB1, GLUL, GNAS, GOLGA4, GOLIM4, GPC3, GPI, GPX8, GRN, GSN, GSTO1, GTF3C6, GTPBP4, H2AZ1, H4C3, HAND1, HAPLN1, HAT1, HHEX, HMGA1, HMGA2, HMGB2, HMGCR, HMGCS1, HMGCS2, HMGN3, HNRNPA1, HNRNPH3, HNRNPK, HSD17B12, HSP90B1, HSPA5, HSPA8, HSPA9, HSPH1, ID1, ID2, ID3, IDH1, IDI1, IGF2BP1, IGF2BP2, IGFBP3, IGFBP5, IGFBP6, IGFBP7, IMPDH2, IPO7, IQGAP1, ISL1, ISYNA1, ITGB1, ITM2B, ITM2C, IVNS1ABP, JPT1, KDELR1, KDELR2, KDR, KIF20B, KIF5B, KLF6, KPNB1, KRT18, KRT19, KRT8, L1TD1, LAMB1, LAPTM4B, LBR, LDHA, LDHB, LEPROT, LGMN, LHFPL6, LIN28A, LITAF, LIX1, LMAN1, LMNA, LMO4, LRATD2, LRPAP1, LRRC59, LRRFIP1, LRRN1, LRRN3, LTA4H, LUM, MAD2L1, MAGED2, MAP1B, MAP1LC3B, MAP2, MAP4, MAPK1IP1L, MAPRE1, MAT2A, MCM3, MCM4, MDK, MEST, MGST1, MKI67, MLEC, MLLT11, MMADHC, MORF4L1, MORF4L2, MPC2, MPZL1, MRFAP1, MRPL42, MRPS26, MRPS6, MSH2, MSMO1, MTDH, MTHFD2, MTTP, MYH10, MYL12A, MYL12B, MYL4, MYL9, MYO1B, NCAPG, NDUFA13, NDUFAB1, NDUFS5, NECTIN2, NES, NHERF1, NID2, NNAT, NOLC1, NOP58, NPC2, NPEPPS, NPY, NR6A1, NUDT21, NUSAP1, OAZ2, OCIAD2, ODC1, OLFML3, OSBPL8, OSBPL9, OSTC, P4HA1, PA2G4, PAFAH1B1, PAFAH1B3, PAICS, PALLD, PAPSS1, PARP1, PARVA, PATJ, PAX3, PCLAF, PCNA, PDHB, PDIA4, PDLIM1, PEPD, PERP, PFKP, PFN1, PFN2, PGAM1, PGD, PGK1, PGM3, PGRMC1, PHACTR2, PHLDA1, PITX2, PKP2, PLIN2, PLK2, PLPP3, PLS3, PMEL, PMP22, PNO1, PODXL, POLR1F, PPAT, PPFIBP1, PPIB, PPIG, PPP1CB, PPP1CC, PPP1R2, PPP2R1A, PPP2R5C, PRDX1, PRDX3, PRDX4, PRDX5, PRDX6, PRKDC, PRR13, PRRC2C, PRSS23, PRSS8, PRTG, PSAT1, PSMD1, PSMD11, PTGES3, PTP4A1, PTPN11, PTPN13, PTTG1, PUM3, PWP1, RAB11FIP1, RAB25, RAB2A, RAB31, RAB3B, RAB7A, RAC1, RAD21, RAD23B, RALA, RANBP1, RBMS1, RBP4, RCN1, RESF1, REST, REXO2, RFC2, RFC4, RGS5, RHOA, RHOBTB3, RHOC, RNF130, RNPS1, ROBO2, RPA2, RPL13A, RPL14, RPL34, RPL35, RPL4, RPN1, RPS11, RRBP1, RRM2, RSL1D1, RSL24D1, RSRP1, RTN4, RUVBL1, S100A10, S100A13, S100A14, S100A16, SALL4, SARAF, SAT1, SBDS, SC5D, SCD, SCRN1, SDC2, SDCBP, SEC13, SEC31A, SEC61B, SELENOH, SELENOP, SEMA6A, SEPTIN11, SEPTIN7, SERINC5, SERP1, SERPINB9, SERPINE2, SERPINH1, SESN3, SF3A3, SH3GLB1, SLC16A1, SLC25A1, SLC25A5, SLC2A1, SLC2A3, SLC38A1, SLC38A2, SLC3A2, SMARCA5, SMC4, SMS, SNRNP40, SNX2, SNX3, SORD, SOX4, SPARC, SPART, SPCS3, SPDL1, SPINT2, SPTSSA, SPTSSB, SRP14, SRSF1, SRSF2, SRSF3, SRSF6, SSR1, SSR3, SSRP1, STARD3NL, STK26, STMN1, STOM, STRAP, SUCLG1, SUCO, SURF4, SYNE2, TAGLN, TARS1, TCF4, TCF7L2, TCP1, TERF1, TERF2IP, TFAP2A, TFPI, TGFBI, TGIF1, TGS1, TIMELESS, TIMM17A, TIMP1, TKT, TMBIM6, TMED10, TMED9, TMEM141, TMEM167A, TMEM230, TMEM98, TMSB10, TNNT1, TNPO1, TOMM20, TOP2A, TPM1, TPM2, TPM3, TPM4, TPX2, TRAM1, TRIM55, TRIP6, TSC22D1, TSPAN3, TSPAN5, TSR1, TTC3, TTR, TUBA1A, TUBA1B, TUBA1C, TUBB2A, TUBB2B, TUBB3, TUBB4B, TUBB6, TXN, TXNDC17, TYMS, UACA, UBA2, UBC, UBE2D1, UBE2E1, UBE2J1, UBE2V2, UGP2, UNG, UQCRH, USP1, USP14, UTRN, VCAN, VCL, VCP, VIM, WBP11, WDR1, WDR43, WLS, XPO1, YIF1A, YTHDC1, YWHAG, YWHAH, YWHAZ, ZFP36L1, ZFP42, ZMYND8, ZNF146, ZWINT
Column: NIHMS1640257-supplement-1640257_SuppData1.xlsx-markers_S2_D3-Unnamed_5
Caption: cells from every time point into populations (Fig. 1a, c, data QC summary in **Supplementary Data 1**)

Genes (410): ACAA2, ACTA2, ACTC1, ACTN1, ADH5, AFP, AHCY, AHNAK, AKAP12, AKAP9, ALDH7A1, ALDOA, ALX1, AMBP, ANXA1, ANXA11, ANXA2, ANXA3, ANXA4, ANXA5, AP2M1, APEX1, APLP2, APOA2, APOE, ARF4, ARF5, ARHGAP29, ARL6IP5, ARLN, ARPC1A, ARPC1B, ARPC2, ARPC3, ATP1B1, ATP1B3, ATP2B1, ATP5MC2, BCAT1, BEX1, BMP4, BNIP3, BNIP3L, BUB3, BZW2, C1QBP, CALB1, CALD1, CALM1, CALR, CALU, CAP1, CAPN2, CAPZB, CAST, CAVIN1, CCDC80, CCDC88A, CCN1, CCN2, CCND2, CCT4, CCT5, CCT8, CD24, CD63, CDH2, CDH6, CENPF, CENPV, CHCHD2, CHD7, CHLSN, CIRBP, CKAP4, CKB, CLDN6, CLNS1A, CLU, CNBP, COL11A1, COL1A1, COL1A2, COL3A1, COTL1, COX4I1, COX7C, CPE, CRABP2, CSNK1A1, CSRP2, CST3, CTSB, CTSL, CTSV, CXXC5, CYB5A, CYP26A1, DAD1, DARS1, DCN, DECR1, DEK, DHX9, DLK1, DNAJC1, DNMT1, DSP, DSTN, DUT, DYNLT1, EDNRA, EIF2S2, EIF3I, EIF3L, EIF4A2, EIF4EBP1, EIF5B, ELAVL1, EMP2, ENO1, EPCAM, EPRS1, ETFB, EZH2, EZR, FADS1, FAM114A1, FAM162A, FBL, FBLN1, FDPS, FGB, FKBP1A, FN1, FNBP1L, FRZB, FSCN1, FSTL1, FTH1, FUS, FXYD6, G3BP1, GABARAPL2, GADD45GIP1, GINS2, GNAS, GNL3, GOLIM4, GPC3, GPI, GSTO1, GULP1, H3-3B, H4C3, HAND1, HAPLN1, HDLBP, HHEX, HMGA1, HMGA2, HMGB1, HMGB2, HMGN3, HNRNPA1, HNRNPC, HNRNPH1, HNRNPH3, HNRNPR, HSP90B1, HSPA5, HSPB1, ID1, ID2, ID3, IFITM3, IGF2, IGF2BP2, IGFBP3, IMPDH2, IQGAP1, ISYNA1, ITGB1, IVNS1ABP, JPT1, KDELR2, KIF20B, KIF5B, KPNB1, KRT18, KRT19, KRT7, KRT8, LAPTM4B, LDHA, LMAN1, LRRFIP1, LUM, MACROH2A1, MAD2L1, MAGED1, MAGED2, MAP1B, MAP4, MARCKS, MARCKSL1, MATR3, MCM3, MCM4, MCM7, MEST, MGST3, MIS18BP1, MPC2, MPHOSPH10, MPZL1, MRPS6, MTDH, MTHFD2, MTTP, MYDGF, MYL12A, MYL12B, MYL9, NASP, NES, NHERF1, NHP2, NIPSNAP1, NME1, NME4, NOL7, NOLC1, NOP56, NOP58, NPC2, NPM1, NREP, NRIP1, NUCLEOLIN, NUDT21, ODC1, OLA1, ONECUT1, ONECUT2, OSTC, PA2G4, PAFAH1B3, PAICS, PALLD, PALMD, PCLAF, PCNA, PDLIM1, PEBP1, PERP, PFKP, PFN1, PGK1, PHF6, PHGDH, PHPT1, PKM, PKP2, PLD3, PLEKHJ1, PLP1, PLS3, PODXL, POLR2L, PPIA, PPIB, PPP1CC, PRDX2, PRDX4, PRDX6, PRPF40A, PRSS23, PRSS35, PRTG, PRXL2A, PSAT1, PSIP1, PSMB5, PSMC3, PSMD1, PTBP1, PTGES3, PTN, PTOV1, PTTG1, PTTG1IP, RAB1A, RAB2A, RABAC1, RAD21, RAI14, RAN, RANBP1, RBM3, RBP1, RCN1, RDX, REXO2, RFC4, RGS5, RHOA, RHOBTB3, RHOC, RNPS1, ROBO2, RPL22, RPL4, RPLP1, RPN2, RPS13, RPS2, RPS27L, RPS8, RRBP1, RRM1, RSL1D1, RTN3, S100A10, S100A11, S100A6, SDCBP, SEC13, SEC31A, SEC61G, SELENOF, SEPTIN11, SEPTIN7, SERF2, SERPINA1, SERPINA5, SERPINF1, SERPINH1, SF3A3, SF3B6, SFPQ, SH3BGRL3, SLC25A36, SLC2A1, SLC2A3, SLC38A1, SLC3A2, SMC3, SMC4, SNRPB, SNRPD1, SNX3, SNX5, SOX11, SOX4, SPARC, SPINK1, SPINT2, SPP1, SRSF1, SRSF3, SRSF4, SSR3, SSRP1, STAT1, STK26, SUPT16H, TAGLN, TARS1, TCEAL9, TCERG1, TCF12, TCOF1, TET1, TFAP2A, TGFBI, TIMP1, TKT, TM4SF4, TMED9, TMPO, TMSB10, TMSB15A, TOMM20, TOMM5, TOP2A, TPI1, TPM1, TPM2, TPM4, TPX2, TTC3, TUBA1B, TUBA1C, TUBB2B, TUBB3, TUBB4B, TUBB6, TYMS, UBA2, VCAN, VDAC1, VIM, VTN, WLS, YBX1, YIF1A, ZC3H13, ZKSCAN1, ZNF22
Column: NIHMS1640257-supplement-1640257_SuppData1.xlsx-markers_S3-Unnamed_5
Caption: cells from every time point into populations (Fig. 1a, c, data QC summary in **Supplementary Data 1**)

Genes (466): A1CF, ACTB, ACTG1, ACTR3, AFP, AGT, ALDH1A1, AMBP, ANKRD1, ANP32E, ANXA2, ANXA3, ANXA4, ANXA5, APLP2, APOA2, APOC1, ARF5, ARL3, ARL6IP1, ARLN, ARPC2, ATP1B1, ATP1B3, ATP2B1, ATP5F1A, ATP5F1B, ATP5F1C, ATP5MC2, ATP5MC3, ATP5MG, ATP6V0B, ATP6V0C, ATP6V1G1, ATRAID, B2M, BAZ1B, BAZ2B, BBLN, BCAP31, BEX1, BEX2, BEX4, BNIP3, BPTF, BUB3, C12orf75, CA4, CALB1, CALCOCO2, CALD1, CALM1, CALM2, CALM3, CALR, CALU, CAST, CBX1, CBX5, CCDC34, CCDC47, CCDC88A, CCNB1, CCNB1IP1, CCNB2, CCND1, CCND2, CCT3, CCT5, CD59, CD63, CD74, CDH6, CDK1, CDK5RAP3, CENPF, CENPU, CHGA, CHGB, CKAP5, CKB, CKS2, CLDN4, CLDN6, CLU, CNN3, COX5A, COX6C, COX7A2L, COX8A, CPA2, CPE, CRYBA2, CSPP1, CSRP2, CTNNA1, CTSB, CYB5R3, CYP51A1, CYSTM1, DARS1, DCAF7, DDC, DDX24, DEK, DHRS7, DLK1, DNAJA1, DNAJC12, DNMT1, DSP, DYNLL1, DYNLRB1, EEF1A1, EEF1G, EID1, EIF3E, EIF3L, EIF4A2, ELL2, EMC7, ERH, ERLN, ESD, EXOSC8, EZH2, EZR, F10, FABP7, FAM114A1, FBL, FDPS, FGB, FILIP1L, FKBP1B, FN1, FNBP1L, FOXP1, FUS, GABARAP, GABARAPL2, GC, GGH, GLUL, GMNN, GNAS, GNG5, GPAT4, GPC3, GPX7, GSTA4, GSTO1, GSTP1, H2AZ1, H2AZ2, H4C3, HABP2, HACD3, HHEX, HIGD1A, HLTF, HMGB1, HMGB2, HMGN1, HNRNPA0, HNRNPA2B1, HNRNPD, HNRNPF, HNRNPM, HNRNPR, HP1BP3, HPN, HSD17B12, HSP90AA1, HSPA8, HTATSF1, ID1, ID2, ID3, IGFBP5, IGFBP7, ILF2, ILF3, ITGB1, JPT1, KCNK16, KIF20B, KIF3A, KLF6, KPNB1, KRT18, KRT19, KRT8, LAPTM4A, LDHA, LDHB, LGALS3, LIMA1, LITAF, LOC389831, LRPAP1, LRRFIP1, LSM4, LTAP1, LUC7L3, MACROH2A1, MAD2L1, MAP1B, MAP1LC3B, MAP4, MDH1, MEST, MGST3, MIF, MKI67, MLLT11, MRPS26, MRPS35, MRPS5, MRPS6, MRS2, MYL12A, MYL12B, MYL6, MYO1B, N4BP2L2, NACA, NAP1L1, NARF, NASP, NCOR1, NDFIP1, NDUFA13, NDUFA5, NDUFAB1, NDUFB5, NDUFB8, NDUFB9, NDUFS2, NEFM, NEUROD1, NFKBIA, NIPSNAP1, NOP58, NPM1, NPPB, NUCB2, NUCKS1, NUCLEOLIN, NUSAP1, OCIAD1, ONECUT1, ONECUT2, ORC6, PA2G4, PAICS, PAM, PAPSS1, PARP1, PAX4, PCBD1, PCLAF, PCMT1, PCMTD1, PCNA, PDHB, PDLIM1, PEMT, PFN2, PGAM1, PGRMC1, PHGDH, PHPT1, PIH1D1, PKIB, PKM, PPP1CB, PRC1, PRKAR1A, PRRC2C, PRSS23, PRXL2A, PSMB5, PTMA, PTTG1, QDPR, QPCT, QPRT, RAB11A, RAB11FIP1, RAB2A, RAB3B, RAB4A, RAD21, RAN, RANBP1, RBBP7, RBP1, RBPJ, RDH11, RGS2, RHOC, RNPS1, ROCK1, RPL10, RPL10A, RPL11, RPL12, RPL13, RPL14, RPL15, RPL23, RPL24, RPL26, RPL27, RPL27A, RPL30, RPL31, RPL32, RPL34, RPL35A, RPL37, RPL4, RPL6, RPLP1, RPS11, RPS12, RPS13, RPS14, RPS15A, RPS19, RPS2, RPS20, RPS23, RPS24, RPS25, RPS27A, RPS5, RPS7, RPS8, RPS9, RRBP1, RRM2, RTN3, RTN4, S100A10, S100A6, SAE1, SARAF, SAT1, SCAF11, SCG2, SCG3, SCG5, SCGN, SCP2, SDC4, SEC11C, SEC61B, SEC62, SELENOP, SERINC1, SERPINA1, SERPINA5, SERPINF1, SERPINH1, SF3B2, SFRP1, SIVA1, SLC25A36, SLC25A4, SLC25A5, SMARCA1, SMC3, SMC4, SMIM14, SMS, SNRPB, SNRPD1, SNRPD3, SNX2, SOX4, SPARC, SPCS1, SPINK1, SPP1, SRP9, SRPRB, SRSF2, SRSF3, SRSF5, SRSF7, SSR4, SSRP1, STAT1, STIP1, STMN1, STMN2, SUCLG1, SUPT16H, SYNE2, TAGLN, TBCB, TCEAL4, TCP1, TERF2IP, TES, THOC2, TIA1, TIMP1, TK1, TM4SF1, TM4SF4, TM7SF2, TMBIM4, TMEM106C, TMEM123, TMEM141, TMEM147, TMEM50A, TMEM59, TMSB10, TMSB4X, TNFRSF12A, TOP2A, TPD52, TPI1, TPM1, TPM3, TPM4, TPX2, TSPAN13, TSPAN7, TUBA1A, TUBA1B, TUBA1C, TUBB2B, TUBB4B, TUSC3, TUT4, TXNIP, TYMS, UBE2C, UBE2I, UBE2T, UBXN4, UCHL1, UQCR11, UQCRB, UQCRFS1, VCAN, VCL, VDAC3, VIM, VKORC1, VPS25, VPS29, VTN, XRCC5, YWHAB, YWHAZ, ZFP36L1, ZKSCAN1, ZNF292, ZNF638, ZNHIT1
Column: NIHMS1640257-supplement-1640257_SuppData1.xlsx-markers_S4-Unnamed_5
Caption: cells from every time point into populations (Fig. 1a, c, data QC summary in **Supplementary Data 1**)

Genes (491): A1CF, ACIN1, ACTR3, ALDH1A1, ALDH7A1, ALDOA, ANKRD11, ANP32A, ANP32B, ANP32E, ANXA2, ANXA4, APEX1, APLP2, APP, ARF5, ARL3, ARL6IP5, ARPC3, ARPC5, ATP1A1, ATP1B1, ATP2B1, ATP5IF1, ATP5MC1, ATP5MC2, ATP5MG, ATP5MK, ATP6V0B, ATP6V0C, ATP6V1G1, B2M, BBLN, BEX2, BNIP3, BTF3, BUD31, C12orf57, C1QBP, CA4, CACNA2D1, CACYBP, CALB1, CALB2, CALCOCO2, CALD1, CALM1, CALM3, CALU, CAPZB, CBX1, CBX3, CCDC50, CCND1, CCND2, CD164, CD24, CDH1, CDK4, CDK5RAP3, CFAP298, CHGA, CHGB, CIAO2B, CIRBP, CISD1, CNBP, CNN3, COL18A1, COMMD6, COPS6, COTL1, COX5A, COX6A1, COX7A2, COX7A2L, COX8A, COXFA4, CPA2, CPE, CRYBA2, CST3, CXCL12, CYB5A, CYP51A1, CYSTM1, DBI, DDC, DDOST, DDX24, DECR1, DEK, DHRS7, DLK1, DNAJC12, DPY30, DSP, DYNLL1, DYNLRB1, DYNLT1, ECH1, EEF1A1, EEF1B2, EEF1D, EEF1G, EEF2, EID1, EIF2S3, EIF3D, EIF3E, EIF3F, EIF3H, EIF3L, EIF3M, EIF4A2, EIF4B, EIF5B, ENO1, EPCAM, ERH, ERLN, ETFB, EZR, F10, FAHD1, FBL, FDPS, FEV, FKBP1A, FKBP2, FN1, FNBP1L, FOXP1, FTH1, FUBP1, FUS, FXR1, G3BP1, GABARAP, GABARAPL2, GAD2, GADD45GIP1, GC, GDAP1, GMNN, GNAS, GNG5, GRB2, GSTA4, GSTO1, GSTP1, H2AJ, H2AZ2, H2BC12, H4C3, HEPACAM2, HINT2, HMGA1, HMGA2, HMGB1, HMGB2, HMGB3, HMGN1, HNRNPA0, HNRNPA1, HNRNPA2B1, HNRNPA3, HNRNPC, HNRNPD, HNRNPDL, HNRNPH1, HNRNPH3, HNRNPK, HNRNPM, HNRNPR, HNRNPU, HP1BP3, HSD17B10, HSPA5, HSPA8, HSPD1, HTATSF1, ID2, ID3, IDI1, IFI6, IGFBP5, ILF2, ILF3, IMPDH2, INS, IRF2BP2, ITGB1, ITM2B, ITM2C, JTB, KCNK16, KCNK17, KCTD12, KHDRBS1, KIF3A, KIF5C, KLC1, KRT18, KRT8, LAPTM4A, LDHB, LRRFIP1, LSM4, LSM7, LTAP1, MACROH2A1, MAFB, MANF, MAP1B, MAP9, MARCKSL1, MCFD2, MDH2, MDK, MEST, MGST3, MIF, MPC2, MPHOSPH10, MRFAP1, MRPL57, MRPS34, MRPS35, MTCH2, MTF2, MYL12A, MYL12B, MYO10, MYO1B, NACA, NAE1, NAP1L1, NASP, NAXE, NDUFA13, NDUFA5, NDUFAB1, NDUFB11, NDUFB2, NDUFB8, NDUFS3, NDUFS7, NDUFS8, NEFM, NEUROD1, NEUROG3, NKX2-2, NONO, NOP10, NOP53, NPC2, NPM1, NUCB2, NUCKS1, NUCLEOLIN, NUDC, OCIAD2, PABPC1, PAPOLA, PAPSS1, PARP1, PAX4, PCBD1, PCBP2, PCMT1, PCNT, PCSK1N, PCSK2, PDHB, PDIA6, PERP, PHGDH, PKIB, PLCB4, POLR2F, POLR2L, PPIB, PPIG, PPP1CB, PPP1R1A, PRDX1, PRDX5, PRDX6, PRKAR1A, PRSS23, PRXL2A, PSIP1, PSMA4, PSMB5, PTMA, QDPR, QPRT, RAB11A, RAB26, RAB2A, RAB3B, RABAC1, RACK1, RANBP1, RASSF6, RBMX, RCN2, RDH11, REEP5, REXO2, RFX6, ROCK1, RPAIN, RPL10, RPL10A, RPL11, RPL12, RPL14, RPL15, RPL18, RPL22, RPL23, RPL23A, RPL24, RPL26, RPL27, RPL27A, RPL29, RPL30, RPL31, RPL32, RPL34, RPL35, RPL35A, RPL37, RPL38, RPL4, RPL41, RPL5, RPL6, RPL7A, RPL8, RPLP0, RPLP1, RPLP2, RPS12, RPS13, RPS14, RPS15, RPS15A, RPS16, RPS19, RPS2, RPS20, RPS21, RPS23, RPS24, RPS25, RPS27A, RPS29, RPS3A, RPS4X, RPS4Y1, RPS5, RPS6, RPS7, RPS8, RPS9, RPSA, RRBP1, RSL1D1, RTN4, S100A10, S100A6, SARAF, SARNP, SAT1, SCAND1, SCG2, SCG3, SCG5, SCGN, SEC11A, SEC11C, SEC61B, SEC62, SELENOH, SELENOW, SERBP1, SERF2, SERPINA1, SERPINA5, SET, SFPQ, SIVA1, SLC25A4, SLC25A5, SLC3A2, SLC4A4, SMARCC1, SMC2, SMC3, SMDT1, SMIM10L1, SMIM14, SNRPB, SNRPD2, SNRPE, SORD, SOX9, SPINK1, SPINT2, SRI, SRP19, SRRM1, SRSF2, SRSF3, SRSF4, SRSF7, SSR3, SSR4, SSTR2, STARD10, STAT1, STMN2, SUB1, SUCLG1, SUMO2, SUPT16H, SYNCRIP, TAF1D, TARS1, TAX1BP1, TBCB, TCEAL4, TCEAL9, TERF2IP, THRAP3, TM4SF1, TM4SF4, TMBIM4, TMEM123, TMEM176B, TMEM258, TMEM50A, TMEM59, TMSB10, TOMM5, TOP1, TPD52, TPI1, TPM1, TPM4, TRAPPC5, TSPAN13, TSPAN5, TTR, TTYH1, TUBA1A, TUBA1B, TUBB3, TUSC3, TXN, U2SURP, UBB, UBE2I, UBXN4, UCHL1, UCP2, UGDH, UQCR11, UQCRFS1, UQCRQ, VDAC1, VIM, VKORC1, XBP1, XRCC5, XRCC6, XRN2, YBX1, YIF1A, YTHDC1, YWHAQ, YWHAZ, ZC3H13, ZFP36L1, ZFP36L2, ZNF706, ZNHIT1
Column: NIHMS1640257-supplement-1640257_SuppData1.xlsx-markers_S5-Unnamed_5
Caption: cells from every time point into populations (Fig. 1a, c, data QC summary in **Supplementary Data 1**)

Paper: PMC7744443 (part 3 of 4)
